Gene lists read by software from the paper's tables and supplementary files (Rummagene). Names were converted to human gene symbols, whatever the organism studied; row order is not kept.

Genes (458): A2M ABL1 ACE ACE2 ACVR1 ADA ADAM12 ADCY7 ADCYAP1 ADIPOQ ADIPOR1 ADIPOR2 ADNP AGT AHR AIFM1 AKT1 AKT1S1 ALPL AMOT AMOTL1 AMOTL2 ANGPT1 ANGPT2 ANGPT4 ANGPTL4 ANPEP ANXA1 ANXA2 APOD AQP7 AR AREG ASS1 BAX BCL2 BCL2L1 BCL2L11 BCL3 BDKRB2 BIRC5 BMP1 BMP2 BMP4 BMP7 BMP8A BMPR2 BSG BTC BTRC CALR CAPN2 CASP3 CASP8 CAST CBX4 CCL2 CCL23 CCL5 CCN2 CCND3 CCNG1 CCNG2 CCR2 CCR3 CD34 CD44 CD80 CD82 CD86 CD9 CDH11 CDK2 CDK4 CDK6 CEBPB CFTR CHEK1 CLDN1 CLDN3 CLU CNMD CORIN CREB1 CREB3 CREM CRH CRISP3 CRISPLD2 CRYAB CSDC2 CSF1 CSF1R CSF3 CSK CST3 CSTB CTNNB1 CTSB CTSL CXCL1 CYGB CYP11A1 CYP19A1 CYP26A1 CYP51A1 DEDD DEPP1 DES DIO3 DKK1 DKK2 DLGAP5 DLL1 DLL4 DNMT1 DNMT3A DNMT3B DPP4 DUSP1 E2F1 EDNRA EEF1A1 EGF EGFR EGR1 ELN EMILIN1 ENG ENPEP EPB41L5 EPHX1 EPO EPOR ERAP1 ERAP2 ERBB2 ERBB3 ERBB4 EREG ESR1 ESRRA ESRRB ETS1 ETV1 ETV4 ETV5 EZH2 F10 F2R F3 FABP4 FAS FASLG FASN FBLN1 FGF2 FGF7 FGL2 FKBP4 FKBP5 FLT1 FMOD FN1 FOS FOSL1 FOXO1 FOXO3 FPR2 FST FSTL3 FYN FZD2 FZD4 FZD6 G6PD GABRP GATA2 GDF11 GDF15 GDF5 GJA1 GJA4 GJB1 GJB2 GK GLI1 GNA12 GNRH1 GNRH2 GNRHR GPER1 GPX3 GRB10 GSN HAND2 HBEGF HLA-G HMOX1 HOXA10 HOXA11 HOXA9 HP HPSE HSPA5 HSPB1 HSPD1 HTRA1 HTRA3 HTRA4 IDO1 IFNG IGFBP1 IGFBP4 IGFBP7 IL10 IL11 IL11RA IL15 IL17A IL18 IL1B IL1R2 IL20RA IL20RB IL23A IL24 IL3 IL6 INHBB IRF1 IRS1 ISG15 ITGA5 ITGA6 ITGB1 JAK2 JUN KDR KISS1 KISS1R KLF12 KLF13 KLF9 KLK1 KLK5 KLK9 KREMEN1 LAMA1 LAMB1 LAMC1 LEFTY2 LEP LGALS1 LGALS9 LGR4 LGR5 LHCGR LIF LIFR LNPEP LPAR1 LPAR3 LRG1 LUM MAPK3 MAPK8 MDM2 MEIS1 MEN1 MGLL MME MMP2 MMP7 MMP9 MSN MUC16 MYC NCOA2 NCOA6 NDP NGF NHERF1 NID1 NME1 NOD1 NOD2 NOS1 NOS3 NOTCH1 NPY NR2F1 NR2F2 NR3C1 NR4A1 NR5A2 NRIP1 NTRK1 NTRK2 NUMB OCLN OPN5 OSM OXTR PAEP PAPPA PARP1 PCBP1 PCK2 PCNA PCSK5 PCSK7 PDE4A PDE4C PDE4D PDGFA PDK4 PDLIM1 PER1 PER2 PFKFB3 PGR PHB2 PIAS1 PIBF1 PLA2G1B PLA2G2A PLAU PLAUR PPARD PPARG PRAP1 PRDX4 PRL PRLH PRLR PROK1 PROKR1 PRSS35 PTCH1 PTGER2 PTGER4 PTGES PTGES3 PTGIR PTGS1 PTGS2 PTH PTHLH PTK2 PXN RAPGEF3 RAPGEF4 RBP1 RBPJ REN RHOA ROBO1 RPL29 RRM1 RRM2 RUNX3 RXFP1 RXRA RYK S100A6 S100A9 S1PR2 S1PR3 SCARA5 SCT SEC63 SERPINB2 SERPINE1 SERPINE2 SFRP4 SGK1 SGPP1 SLC16A3 SLC29A4 SLC2A1 SLC2A8 SLC30A1 SLIT2 SLIT3 SMAD2 SMAD3 SMAD4 SOCS1 SOCS3 SOD1 SOD2 SPARC SPHK1 SPINK1 SPP1 SRC SRGN SRM SRSF2 SST STAT1 STAT3 STAT5A STAT5B STC1 STC2 STMN2 STS SUSD2 TBX21 TCEAL1 TCF23 TDO2 TEAD1 TEK TFRC TGFA TGFB1 TGFB2 TGFB3 TGM1 THPO TIMP1 TIMP3 TINAGL1 TJP1 TMEM62 TNF TNFRSF11A TNFRSF1A TNFRSF6B TNFRSF8 TNFSF11 TP53 TPM4 TRIM25 TRIM27 TRPC1 TSC22D3 TWIST1 TXN TXNIP UCN UCN2 UCN3 VCL VCP VEGFA VIM VTN WNK1 WNT16 WNT4 WNT5A WNT6 WT1 XIAP
Column: pone.0134585.s001.xls-Gene_Table-Gene_Symbol
Caption: **S1 Table**  A complete list of decidualization-related genes.(XLS)  Click here for additional data file

Paper: PMC4519252
